Paper: PMC13578152
Source: Rummagene, which extracts columns of genes from supplementary tables. Genes are given as human symbols even where the study used another organism, and not in the table's order.

Column: 13402_2026_1245_MOESM2_ESM.xlsx-P_0_05-Source_Gene; 13402_2026_1245_MOESM2_ESM.xlsx-P_0_05-Gene_symbol
Genes (9): CTPS1, DHODH, DPYD, DUT, NME1, NME2, NME4, NME7, RRM1

Column: 13402_2026_1245_MOESM2_ESM.xlsx-P_0_05-NR_symbol
Genes (10): CTPS1, DHODH, DPYD, DUT, NME1, NME1-NME2, NME2, NME4, NME7, RRM1

Column: 13402_2026_1245_MOESM2_ESM.xlsx-All-Source_Gene; 13402_2026_1245_MOESM2_ESM.xlsx-All-Gene_symbol
Genes (11): CTPS1, DHODH, DPYD, DUT, NME1, NME2, NME3, NME4, NME7, RRM1, TYMS

Column: 13402_2026_1245_MOESM2_ESM.xlsx-All-NR_symbol
Genes (12): CTPS1, DHODH, DPYD, DUT, NME1, NME1-NME2, NME2, NME3, NME4, NME7, RRM1, TYMS
